Paper: PMC11470520
Gene lists read by software from the paper's tables and supplementary files (Rummagene). Names were converted to human gene symbols, whatever the organism studied; row order is not kept.

Column: mmc2.xlsx-Table-S2-Unnamed_8
Genes (77): MCM6, PSMB3, STAT3, PRKCZ, CD74, LGMN, PANK3, TIMP3, PSMD9, HSPA8, CUL1, ERH, MAPK3, STAU1, ENPEP, ARHGEF2, NR1D2, DOCK9, PDIA6, PTK2B, DDC, CCNB1, DSG2, ACAD8, CNPY3, ANXA6, KMT2C, PRKACA, TOR1AIP2, PAXIP1, EPB41, SOS1, GPC3, LMAN2, XRCC6, KPNB1, SMURF2, ODC1, YY1, SUMO3, CS, MTX2, RAD23B, RBBP4, FOLH1, PLXNB2, ZWINT, FXR1, EMC4, RAB5A, MAN1B1, ERBB3, MYL12A, PCNA, FTL, SLC3A2, PRIM1, MAPK14, MTAP, RAF1, DCUN1D1, NUDC, HEXB, GPD1, ZYX, PLA2G5, C1QBP, CDKN1B, TPK1, MSN, MYRF, EGLN1, BECN1, PTPN13, LAP3, CD59, LMAN1
